Paper: PMC3710489
Gene lists read by software from the paper's tables and supplementary files (Rummagene). Names were converted to human gene symbols, whatever the organism studied; row order is not kept.

Column: 1471-2164-14-453.nxml--Gene_symbol
Caption: were differentially expressed (DE) at the 0.05 level (P-like values from puma). Of these, 54**2**  Genes selected for realtime quantitative PCR (qPCR) validation of differential expression observed on the microarrayMPHOSPH6UBE2CBPLTBRSCDBTG2CBX5ANGPTL4IQGAP2PROCR-likeSATB2RAP1MRPS6PSMD1
Genes (11): ANGPTL4, BTG2, CBX5, IQGAP2, LTBR, MPHOSPH6, MRPS6, PSMD1, SATB2, SCD, UBE3D
